Paper: PMC7185320
Gene lists read by software from the paper's tables and supplementary files (Rummagene). Names were converted to human gene symbols, whatever the organism studied; row order is not kept.

Column: cmar-12-2731.nxml--Germline_Mutation
Caption: 51 years old as compared to 63 years old for those who are non-carriers.38–42 **Table 1**  DNA Repair Genes and PDACBRCA1BRCA2PALB2ATMRAD51
Genes (5): BRCA1, ATM, PALB2, BRCA2, RAD51
